Paper: PMC12897816
Source: Rummagene, which extracts columns of genes from supplementary tables. Genes are given as human symbols even where the study used another organism, and not in the table's order.

Column: ijms-27-01506.nxml-Table_2-Gene
Genes (7): CTLA4 PRF1 IL2 GZMB RPS19 GZMA CD69
